Paper: PMC11237058
Source: Rummagene, which extracts columns of genes from supplementary tables. Genes are given as human symbols even where the study used another organism, and not in the table's order.

Column: 41467_2024_50128_MOESM4_ESM.xlsx-Effect_of_method_5e-Peak_area_A_U_-_Liver; 41467_2024_50128_MOESM6_ESM.xlsx-Figure_5e-Protein
Genes (2030): LGMN, POLR3B, SACM1L, MAIP1, ATG7, NCEH1, RACK1, THOC6, TSR2, BTF3, SART3, OSGEP, GALC, ESRP2, GGT5, GYS2, IDUA, MZT1, FCN1, INIP, PSMD7, PODXL, MTMR2, GMPPB, LMF2, HIC2, BTAF1, DPP7, HAMP, LPIN1, DDX3X, GALNS, RBCK1, PANK4, CPLX2, MANF, FUBP1, NME1, IL1R2, LSM8, GGCT, RUFY1, CELA1, CYRIB, RAB12, SNRPA, DDX5, ERVMER34-1, HEXA, TRA2B, ABCD3, COPS7A, ARCN1, MYH14, GHR, AP2A1, COG7, UBAC2, NAA15, EFR3A, STT3A, TSN, ACSM1, ACAT1, CKLF, VPS35, EEF1A1, EDF1, GMPR2, ITIH3, SLC10A1, GSTM3, UBAP2, CLINT1, RMND1, MECP2, TSC2, MGST1, APOC4, ADHFE1, CDS2, UBA6, ISOC1, ACSL1, RAB5A, PNKP, SELENOT, GPAM, RHOG, APLP2, MTDH, GCC2, ABCC9, TMED5, KLKB1, NDRG2, CREG1, SSU72, USP9X, RTN3, RGN, WDR33, HINT2, TET2, PGM2, CSE1L, DLG1, GSTA3, C2CD2, EEF1D, PAM16, REEP3, MOV10, PXK, MASP2, BOLA1, NPC2, PARK7, ASCC2, UPF1, HDAC6, RAMP2, STAB1, NUMB, TWF1, SZRD1, NMT1, PPP1CA, UCK1, DEK, XYLT1, GSTZ1, COX7B, ANAPC13, CLYBL, TMA7, ECE1, C1orf116, RPN1, SLIT3, MYH9, PALS2, SF3B6, CDC42BPG, EWSR1, TMX2, CHCHD4, ABCF2, NFIB, ACSL4, TCEA1, RAB21, PARG, KYAT3, GCN1, GNPNAT1, CENPV, TJP2, RNF5, SFXN1, HMGB1, SRRM1, UBE4A, LDHD, NME2, POLR2B, UPB1, HBS1L, SRSF1, VPS29, WIPF2, FGF1, FLNA, LCP1, LIN7A, MOB4, NUDT7, SDHA, FXYD1, ERH, NKTR, VCL, EIF3I, NFKBIB, PROZ, TSFM, NQO1, AHCY, SNX18, PEX1, ELOB, ARL8B, NSUN2, NUMA1, STAB2, AGFG1, PPCS, VIP, COX5B, CUTC, LDLRAP1, ICA1, IST1, RPAP1, VDAC1, HNRNPL, NUDT5, RCC2, AURKAIP1, PXMP4, KRT8, MST1R, AQP11, TAPBP, NASP, CPNE3, PMPCB, WASF2, COPS6, NAMPT, RYR1, ADA, PEBP1, CSN3, PRPS1, JAK1, OXSM, MCU, ACBD5, CDC42BPB, SRPRA, RALB, OPLAH, STX4, FADS1, RBM7, ABI1, OPTN, NUMBL, COQ7, PYM1, HYAL2, VIPAS39, TOMM22, INF2, RIDA, SUMO2, MAVS, SLC25A10, NIT1, WDR1, SBF1, CSF1, CIAO1, DAAM1, SCYL1, GGH, CBX3, SYAP1, VGF, STBD1, PSMD3, UQCR10, CPSF6, NUTF2, DNLZ, CHGB, LZTS3, ARMC1, GALK1, GNL1, SERF2, PRDX1, XPO1, RAC1, API5, KMO, MAP2, GSTT1, GNAQ, ESYT1, TIMM8B, PDCD4, SETD6, OPA3, PTTG1, PLD3, TMED1, UFD1, ACACB, TFPI, GCH1, ROS1, HOATZ, RAB14, COPA, FKBP8, NCKAP1L, IL16, LIMA1, PYGL, SPTBN1, ABCE1, NUCKS1, DDAH2, COTL1, FAF2, RBBP9, MTHFS, ALG9, PSMD1, PLIN2, SMPD1, ABCC3, UBXN6, S100A6, PGP, DCTN3, COPB2, LSP1, HGFAC, COA4, PROS1, TXLNA, FOLR1, TRIR, PBDC1, NF1, IAPP, NELFB, EIF3L, GMPPA, POLR2L, ATP6V0A1, TLN2, VPS36, HBE1, EIF2A, KLC4, AHSP, PPM1F, TLCD1, TNNT3, FBN1, APOM, MIB1, CEL, RIGI, SEC13, PAQR4, PPP1R12A, UBR4, CSN2, APOC3, SKP1, TIMM10, DERL2, PGAM2, AMACR, PXMP2, SMPDL3A, COMT, LIN7C, AJAP1, PLCB3, CAND1, GNB1, TAF5, NAT10, IGFBP2, SNX1, NOMO1, ECEL1, DHRS7, VDAC3, MAPK3, SAA4, C9orf78, CLIP1, MGST3, LRBA, PHB2, TPM3, PTBP1, GSTP1, NPLOC4, EDC4, ITIH4, ADH4, POLR2I, CAP1, CALR, CERS2, CCAR1, STRN, BOLA3, KLK1, COX6C, OXA1L, CD44, OXSR1, RAB1A, PI4KA, ALDOB, CLDN1, PTPRD, SCRN2, ECSCR, COPB1, RAB29, SEC63, IGBP1, ACADS, ANK1, KRT36, SNW1, SRSF7, TUT7, PECR, FADS2, VMA21, YIF1B, LITAF, TOP1, GNE, DPY30, HIBCH, AMPD2, QDPR, OGFR, SPTA1, PDE12, BAX, TRIP4, SLIT2, CTSA, SAFB2, MTSS1, ARSA, IL4R, U2AF1, COA7, HPRT1, CPN2, AQP1, RRAS2, APOB, ANXA4, EMC2, PON3, SPAG9, PGGHG, MBL2, APOO, A1CF, DCTN2, ARPC2, LTBP4, NBL1, EIF3C, SRSF3, FKBP2, MECR, ACTN1, EMC6, CBX1, RDH13, DCXR, MBNL1, G6PD, KHK, VAPB, THRB, CDV3, PMVK, CARF, WWC2, ATP6V1F, DBNL, AP1G1, EBPL, CDC5L, RBBP4, INHBE, AP3M1, COPG2, PEX3, AFMID, PEX6, KHDC4, CD68, DKK3, CRIP2, PARVA, MYL6, PHB1, APOC2, EBP, PRKRA, RBP1, ERAP1, FAM3C, THYN1, HBP1, UCHL3, PSMD8, DMBT1, MFAP4, CISD1, LSM4, FBXO22, XRCC5, ERO1A, COQ5, GALM, MYCBP, COPS4, PRDX5, YIF1A, ALG13, NLRX1, SPRY4, GSTA4, MTCP1, FKBP5, LASP1, VAC14, HUWE1, TAP1, MYL3, CD36, RAB5C, AGFG2, CALU, ACYP1, VNN1, TAF10, ASGR1, EPPK1, ALDH5A1, SNX3, PHYH, ADPGK, STUB1, SARDH, OBP2A, SMC3, PDZD8, MSRA, APOA4, MYL1, HEY2, PPP4R2, RBM39, ACY3, AGO2, HGD, CRYL1, ETHE1, SYPL1, ICOSLG, ELAVL1, PPP6R3, SRR, TPM4, EI24, FGL1, CDO1, UBXN1, XTBD1, VAMP4, ACTN2, CRK, HSDL2, CKAP5, RDH11, HEBP1, ATE1, PTGR2, WDR91, SULT1B1, RNF14, SUMO3, ACAD8, MOB1A, MYH11, GNAI2, FN1, ARPC4, RAD21, SF3B4, ITSN2, HMGN5, ACOX3, HDGF, SAR1A, ECI2, PDIA6, BDH1, PURA, NOP10, ATP7B, RHAG, CZIB, RCN2, ACAA1, PPDPF, VPS4A, HDHD3, GRB7, PI16, KIF5B, ARSB, KIF3C, CCDC51, GOLM1, RENBP, ATP6AP2, NEDD8, PIMREG, YIPF4, ECM1, SETD3, TMCO1, ARF3, SNX27, CLIP2, AP3S2, CILK1, WDR5, USE1, ATXN2, TKT, GSX1, STS, PCNP, SMG7, NOP56, DERA, SURF4, ACTB, DTD1, TKFC, RBM3, PCBP2, KEAP1, EPB41, ASAP2, ZBP1, ACOX1, GRB14, SLC30A7, ITM2B, PLPP3, LAMP1, ADPRS, HDHD5, NUDT21, CFB, SCP2, MEGF9, CNIH4, EMD, RNF13, LETM1, MYH10, TECR, PON1, EMC8, CUZD1, RGS11, PRPF19, OLIG3, MSRB1, SFPQ, RAB10, MAGT1, ASPA, OARD1, OSTM1, MAGIX, BCAM, LSS, EPB42, TYRP1, MERTK, SRSF2, VPS4B, BHMT, ITPR3, TIMM21, SLC25A15, PRELP, GMFB, CNOT1, NUP35, PSMD6, FRRS1, ANXA6, DHX30, GFPT1, TPR, HPSE, GPD2, SPCS2, ASAH1, TIMM50, CORO7, CLU, PGAP1, MTUS1, ABCB6, OS9, CPEB3, PDK2, BPHL, UBA1, ERMP1, ALDOC, SMAP2, RAB1B, LFNG, ZMPSTE24, WBP11, TNNC2, U2AF2, KRT86, RPN2, UBL4A, NFU1, COPZ1, ABCB7, KYNU, GSTM5, ATRN, GPX4, PEX26, PTS, HMGA1, CMC4, NAAA, ACSF2, PIN1, SEPHS2, ROMO1, RIN3, CSTF3, PLAUR, GSTO1, PTER, XPOT, COA6, PANK2, NFIC, ACLY, OTUB1, PALLD, CD151, SAE1, THY1, ARF4, SZT2, RUFY3, CUL5, SMS, TLN1, MAT2B, RAN, PDCL3, GRSF1, SCFD1, EEA1, PROC, C1QB, DCTN1, DHX9, CRP, CALM1, PGAM5, CLPP, CD47, INMT, LMNB2, RPL14, TMOD3, DKC1, CDC42, HAX1, SRPRB, SCN2A, UBE2M, SUPT6H, PEX14, GCKR, LYAR, PZP, SND1, KTN1, BLMH, PLCG1, SLMAP, ZNFX1, ARSG, MFN2, SF3B5, NUBP1, VCAM1, ELOC, MCAT, HERC6, TRIM28, ATM, TTC1, PYGB, GAS2, ABCD2, THOC1, SDC1, PPT1, IMPA1, TPK1, NSDHL, XDH, SGK1, UCHL5, WDR46, DMD, COX5A, MTPAP, CBS, HYOU1, PRDX2, TOMM40, CYP21A2, ADD2, BROX, CDSN, SNX25, ALDH2, HMOX2, APOE, HIP1R, ACBD3, HMX1, GRIK5, HGS, EPDR1, CEP63, EIF3H, SLC25A6, RMDN3, PCBP1, CISD3, SDSL, SC5D, FBLN1, NSUN7, MYLK, PDIA3, PREB, PSMD5, PEX5, COG4, ERG28, ARL1, PAWR, GBP7, PRDX6, BMP5, RAB8B, MAL2, PTBP2, BST2, CTIF, APOA2, OXLD1, UQCRQ, CASP3, NENF, LPP, S100G, RBM15, TIMM9, HYKK, NEDD4, DDOST, KANK2, WNK1, TCF25, TSTD3P, TGM2, VPS51, SAMM50, ITIH1, SUOX, PCCB, TMED3, PPIF, FKBP3, YKT6, UFL1, EMC10, NCBP1, NAA25, PTMA, HCFC1, MT-CO1, ZHX2, KPRP, XPO4, TFAM, PTMS, EPM2A, AP2A2, SNX12, URAD, AQP9, SELL, APOD, CNN3, RBX1, TOMM34, FKBP7, G3BP2, COPS5, CIAO2B, DGUOK, HSPB1, FMO2, ATP5PF, SIN3B, NFS1, UBXN4, RAB8A, GTF2I, GANAB, FARP1, AMBP, DDX21, HAO1, RAMAC, ISCU, AHSA1, SERPINF2, PTPRF, PPP5C, AGXT2, PRDX3, HNRNPD, CUL3, SNRPD3, PSMG3, ABCA7, FADS6, F11R, TNNC1, NRDC, ELN, RTN4, ASPH, EIF3K, THOP1, GPX3, TTC7A, GAB1, TPM1, OGT, CMBL, COPG1, HCCS, TERT, ARF6, CSNK2B, STAT2, AADAT, SNF8, SUN2, SYNJ1, CUL2, ANXA5, FBLN5, SQOR, MEAK7, ARF5, PKN2, RAP2A, ASAH2, CHPT1, STOM, TUFM, SAR1B, SEC62, PTPRJ, CUL4A, ACACA, POP4, HSBP1, CISD2, ENY2, ATOX1, SECISBP2L, NAA10, MAP7, NUCB2, SLC17A2, ETFB, UQCRB, IGFBP6, EIF3F, DDX17, TXNRD1, MPI, DHRS1, PSMG2, ACOT8, KNTC1, BAAT, HTRA2, CHERP, FABP5, LBH, MT-ATP8, ATF1, MCAM, FSCN1, DHCR7, PARP4, SARNP, QKI, VAMP3, PNKD, DLD, NOLC1, FABP1, COASY, BAG6, FLOT2, ISCA2, MSRB2, HK3, CD46, SRSF5, SNRPD1, AVEN, PLIN3, SUPT5H, DERPC, APOH, LACTB, IGFBP3, SERPINA10, AP2B1, CNBP, ACAP2, SLC46A1, SFXN2, PSME4, SPAG1, NPM1, RBM42, FAS, UBE2I, UBA3, MT-CO2, ARPC5, STX7, MOGS, BIN2, TRABD, SYNE2, LMNB1, ACOT7, VAMP8, SLC33A2, A1BG, MON2, SBSN, ACSL5, XYLB, RAB18, EEF1B2, TAOK3, GSTK1, SLIRP, SYK, FTCD, SREK1, KNG1, EEF1G, CCT6A, DEFA3, TMED9, MYH4, DGAT1, GID8, SMNDC1, TWSG1, MATR3, DCTN6, PA2G4, PSMF1, HSD17B10, ANXA13, LSM3, IRF3, HOOK3, DAD1, SIAE, TBCEL, ITPR1, C12orf57, LARP4, SORBS3, VAPA, DSG2, GLOD4, TTC36, PIR, PNPO, VWF, MMAB, KRT35, CPT2, UBL7, AP3B1, SGPP1, PNPT1, AHSG, SAP18, ACTN4, DUS3L, PALMD, COQ4, PDIA2, CSF1R, PPID, APEX1, CLCC1, CD48, RBM25, SNRPD2, MTMR1, ACAD9, CAPZB, MYG1, CLPB, CMC2, CHDH, PAFAH1B1, NDRG1, CSTF2, RFC2, ST6GAL1, KTI12, SLC33A1, BCAP29, CTH, ABHD6, MCEE, FCHO2, RHOT1, PEPD, DECR2, USO1, ABCG2, HYDIN, TPP1, UMPS, PEX7, MEPCE, ATXN10, PPM1A, RAB6A, AMT, NUDT9, AGPS, DHX15, SDHB, UBXN7, PARP3, MOCS1, LONP2, GLYAT, TXNL1, PDIA4, SF3A3, COX7C, PGK1, MTREX, LHPP, PECAM1, STK39, DHRS4, DPP3, DHDH, KLF12, DENR, ATAD1, VSX2, FMO5, EEF2, NPY, DDX1, TIMM13, HOOK1, PCCA, CWC15, WDFY4, IDS, SECISBP2, FYB1, NGLY1, DCPS, KGD4, FMR1, EPAS1, ADK, UBE2N, MYL9, CAV1, CNPY4, CASP6, PSMD9, DCUN1D2, MAPT, PAK2, PLCL2, UQCRC2, DPM1, EFHD2, UFC1, ATF7IP, GLDC, KRTAP1-1, UGDH, MIPEP, GP2, GSTM2, HSPB8, RUSF1, SNX2, BAK1, TFF2, SULT2A1, GHDC, MTA2, LDHA, DPP4, SRRM2, APOC1, NELL2, LMAN1, RAB9A, FLNB, EIF3D, WFDC3, NAGK, IFIH1, ILF2, EGFR, RRBP1, MFN1, CR1L, RCN3, PEF1, CRIP1, MTCH1, STX18, DAB2, LAGE3, NUP98, INSRR, INPP5D, TBL2, BLVRB, FAAH, ISY1, SCRN3, AKT2, NUDT3, SYMPK, GHITM, MANBA, PRG4, PARP1, ATP5PO, ADIPOR2, HPD, SCO1, IDH3A, SRRT, CCAR2, CD9, FSTL1, CLPX, GCAT, HM13, CHMP3, PLOD1, SLC30A10, IGFBP4, LYN, CCN6, BBLN, DNAJC19, HARS1, SLC2A4RG, LSM12, HSF1, SCN3A, CAPG, LMAN2, TTC38, TPT1, DRG2, ATP5F1E, VAT1, SCPEP1, FAHD1, C4BPA, LSM1, SGTA, GRB2, TBCB, NEMF, WASL, CNOT3, NUDC, ASGR2, MOCS3, MGLL, TOP2B, EMC7, BANF1, EPN1, H2AZ1, SPCS3, CLMN, CLIC4, SAFB, DDX6, GLB1L, SSPN, LSM6, RAB32, QSOX1, FHL3, KHSRP, RAI2, RCC1, PFDN1, CBR1, GPT, PEX19, AP3D1, ITPR2, XPO7, UBE3A, GNMT, RPA1, GLYR1, TIAL1, CNPY2, MARK3, ZYX, GRN, RBM8A, ACSS2, STIP1, BCAP31, FKBP4, LCAT, MTFP1, MTOR, PDCD5, HMGCL, OSBP, SPRR3, ATP5ME, MTCH2, FERMT3, PSME2, SRSF4, AP1B1, CSRP1, GNAI3, BUB3, EMC4, ECH1, AP2S1, KCNRG, SMC1A, GSTM4, RHEB, HNRNPU, BOLA2, UFM1, MYDGF, FXN, IAH1, IPO5, PCNA, LCP2, SF3A1, ACY1, ANXA3, SPART, FDX1, ENPP5, FABP4, NONO, COG2, MCCC1, MIA2, CEP85, SIRPA, FARP2, LMF1, COQ3, FGGY, ETNK2, RAB5B, BPNT1, PEA15, EIF3A, APEH, BAG5, FMC1, PYGM, JCHAIN, MAP4, ERP44, NIT2, TPP2, ATP6V0C, HMGN2, AP2M1, PID1, HADHA, NAGS, TMTC3, RPE, NUCB1, ALDOA, ACOT4, AACS, SGPL1, YIPF5, SLC25A19, EIF3B, GNA11, KCMF1, RFT1, FMO3, DNPEP, TBCA, PALD1, LSAMP, TNS2, CADM1, MMS19, TRAPPC14, SCOC, MYO1B, CDC37, MPV17, RBBP6, ARL6IP5, PABPC1, VTA1, ICAM2, HINT1, RDH14, GBP2, SDF2, STAU1, ARPC3, NID1, ZNRD2, FOLR2, RASIP1, ORM1, MLEC, TFF1, SLC25A16, TPM2, GALE, TFR2, LUM, NCKAP1, APOA1, TMUB1, TLCD4, HNRNPC, WFDC2, CRLF3, SOAT2, SYNC, MTM1, ACADL, ENSA, PPM1K, NAGA, WBP2, BSDC1, HEXB, LTN1, CASP7, ENPP3, NELFA, CYB5A, SCLY, RSU1, NDUFAF1, PTBP3, DMKN, HAGH, AIFM1, UFSP2, FIS1, GPD1L, CYB5B, NPSR1, BBC3, UBA5, KIFAP3, ACADM, LDAH, PRODH2, CIDEB, SRP68, NHP2, MYO1E, SUMO1, CPT1A, FYCO1, WAPL, PPM1B, VPS25, SFXN5, CHUK, SCG2, PELO, RTCB, PGAM1, ACOD1, SNTB1, YIPF3, TRNT1, GSTT2, FITM1, DRG1, PURB, ECPAS, DPYS, MTX1, BFAR, GGA2, DSC2, FEN1, MPC1, PTGES2, SHPK, NUP85, CLIC1, AZGP1, PPP1CB, DDI2, PDCD6, VASP, ATG5, MT-CYB, PPP2R1A, MIF, SPP2, ODR4, BIN1, TPD52, POMP, RHD, PDXK, HNRNPM, LMNA, CPSF1, PLAC8, GGACT, GFM1, PSMD2, OLA1, RAB3D, SYCP2, COPS8, PGS1, CELF1, LARP1, FUS, ACSF3, SON, WDR89, CSAD, ETFA, HACD3, MRPL58, DDAH1, ANK2, P4HB, APH1A, SYS1, ATP6V1D, PEMT, MACF1, SCAF4, GET3, MCTS1, STAT3, C1QBP, FETUB, UBE2K, RFK, PLD4, GPHN, SPHK2, DAG1, ILK, DCAF1, PRSS2, HSPA9, CBR4, ASPG, ISG15, RAI14, NPC1, NTM, SURF6, CIAO3, SELENOO, GPRIN3, DNM2, SCARF1, PGM3, SBDS, CSK, PPP6R1, ATP5PD, ZC3H4, NPTN, TPRKB, LAD1, VWA8, CDIPT, FLOT1, STX12, GPM6A, TAPT1, SNTG1, RBKS, ADCK1, C6orf58, NAA50, MCFD2, LRP1, COA3, RBP2, TOR2A, RAP1A, TXNRD3, COPE, CKAP4, PTGR3, CUL1, NINJ1, UTP6, ITSN1, LZIC, SCRIB, NOP2, VDAC2, CNPY3, SYVN1, SELENOS, LEMD3, CPNE1, UQCRH, FXR1, GCHFR, RABL3, SSBP1, PREP, UBE3C, PDS5A, MRS2, MESD, GAA, ANXA1, NCLN, LAMC1, ADPRM, ANXA2, PLLP, MYO1D, MTX2, MTRFR, IGF1, COX17, LUC7L, NXF1, PPIA, TOM1, PYURF, ABCA6, SAT2, EIF3E, PHF5A, RCN1, STX8, COX15, PTPA, LYPD6, ALG5, PTGR1, H1-0, NBR1, SLK, KPNB1, RBM47, PFDN5, RAP2C, MTPN, PFDN2, PPIB, CUL4B, ACOX2, NOP58, CGNL1, GAR1, GCSH, APMAP, HRG, ANXA11, CHP1, CMPK2, PMM2, VMP1, MYO15A, HACL1, REEP6, ZFHX3, CD34, MEMO1, ICAM1, PROCR, BRK1, ALDH18A1, MRC1, TPD52L2, AP3S1, CCS, DPYD, MYH1, NSF, TNNI2, F13A1, PALM2AKAP2, HDAC7, TPMT, GRHPR, NUP54, GSTM1, CNIH1, ALYREF, SP3, NISCH, OTC, COQ8A, ACSM3, ACSM5, ILF3, TMX1, BASP1, SLC31A1, SF3B1, COX20, ZHX3, EVL, RPRD2, CDHR5, PSIP1, DHX36, TIMM44, TMED2, SNX30, MYH7, CPT1C, BTD, PUF60, IPO7, DNM1L, IFI30, ANK3, PFDN6, STRAP, MRI1, SFR1, AASS, COX16, RBPMS, AGK, CASP8, HACL2, STT3B, LSM7, EIF1, FABP2, NQO2, INSR, KDM1A, IVD, STAT1, UBTF, SPG7, AUP1, RRAGC, TGM1, NR3C1, OPA1, MCL1, MVP, ISYNA1, MTAP, AKAP1, KIF1B, EEFSEC, APOA5, ABCF1, NMT2, STAT6, CSDE1, HADHB, ERP29, HYPK, MMAA, CD99, DHFR, LAMA5, GMDS, SYNE1, ALG11, VPS28, GLRX5, REEP5, LBR, MYO1C, MYO6, TMED4, CEP89, ADAR, CD82, APH1B, LAMB2, SLC25A28, ECI1, CAB39, CDC26, GPSM3, PGM1, ST14, HACD2, LAMP2, RDH16, ESYT2, SRP54, DDC, TTPA, CHD4, PPM1G, GPX1, DERL1, STX5, NUDT4, AMFR, COX19, AS3MT, DHRS3, PIGR, NEURL1, RAP1GDS1, GLRX3, GSDMD, TRAP1, CYCS, RALY, DDX46, ADD1, RAB2A, SULT1A1, HNMT, COQ6, ADH5, TAF11, MIEN1, IFT25, TDRD7, NFIA, IDE, HELZ2, HGH1, G6PC1, RAB17, ARFGEF1, CD101, TXNRD2, RHOT2, CD81, ARL3, G3BP1, PRAP1, ADRM1, HCK, PAIP2, PSME1, TMEM259, ITIH2, SCYL2, LYVE1, SNX6, ACYP2, EMC1, BST1, BNIP1, DDB1, COPZ2, MBOAT7, PRRC1, CD300LG, RTRAF, LY86, ACOT1, EHD1, DPM3, MYADM, DECR1, FDPS, SET, ALCAM, PSMD4, PDIA5, SRA1, MCUR1, HOGA1, DCN, BDH2, IRGM, FMO1, GPNMB, EFEMP1, GSTA2, HNRNPK, DLG3, HNRNPF, PSME3, PEX13, PIN4, FAF1, ELOA, EHD3, TNPO1, PHPT1, SELENOP, YAP1, FBLN2, LGSN, RHOB, FCSK, OSTC, ATP5MG, GNS, COQ9, OAT, ABCB4, LIMS2, MAEA, MOCOS, CMC1, ANXA7, TACO1, RNF40, PLEC, GAMT, ACSS3, PTPRC, AIMP1, PRDX4, FLII, AAMDC, ITPA, MPC2, SNX5, SRP14, CNDP2, LIFR, MLKL, KRT84, PPP1R2, MIX23, EPS15, GCDH, TTYH2, SF3B3, AIMP2, PDE9A, HINT3, CERT1, EMB, EIF3G, TWF2, EMC3, IDI1, CD5L, DHX29, RAB7A, BAG3, GALT, LSR, RHOA, UQCRC1, LRAT, MCCC2, SULT1C2, ADH1A, PTCD1

Column: 41467_2024_50128_MOESM6_ESM.xlsx-Figure_3e-Peak_area_arb_units
Genes (1523): HMGB1, TTC1, VPS53, VGLL4, PTGR3, RAP1A, ACADS, ASAP2, EIF3G, NUTF2, BOLA3, HYPK, MCAT, TBL2, PRODH2, DRG1, ACTC1, CDC42, MTDH, TOMM22, OXSR1, PMVK, IAH1, AGAP3, PPIF, NFU1, RAB3D, LSM2, MGST1, SDF2, HNRNPF, TXNRD2, CIAO2A, CPLX2, MYL1, PPP1CA, AGXT2, COX17, PRDX3, PMM2, GSTM2, STX18, COPB1, GMFB, RRAS2, PFDN2, VAC14, CZIB, TSN, TPMT, DDC, DCTN2, MANF, GALK2, EIF3K, LIMD1, TIMM9, TGM3, NUDT7, GANC, STS, FLOT2, STX12, SCAF4, ATP5PO, NELFB, PSMD8, DLD, TIMM50, AUTS2, MOCS1, NRCAM, MYDGF, FLNB, PARG, UQCRH, GMDS, ATP5F1E, NF1, PPP4R1, RHOB, RAB6B, CAND1, SNTA1, IVD, ADK, SULT1C2, MSRA, ASPG, DECR1, LTBP4, ADD1, TUFM, NAA11, SLC30A10, EFL1, CUBN, FN1, FHIT, PAFAH1B1, PEBP1, ELAVL1, AVEN, EFHD2, U2AF2, TGM2, PPID, PRDX2, TPM2, NME1, TKFC, TARBP2, TAF11, TSTD3P, HCCS, LSM7, ARSA, VAV3, FLNA, SS18, TYRP1, VTA1, CSRP3, RPN1, TIMM10, AUP1, FMO2, SRRM2, PA2G4, HACD2, CDO1, LAMC1, RPAP1, LITAF, MPC2, FABP1, HIBCH, CMBL, HNRNPM, VMA21, INKA2, CNPY4, ACOD1, GCSH, SEC13, PPM1B, RRAS, HYDIN, BPHL, CD5L, EPDR1, PDCD5, LMF1, SET, TIMP2, CUL4A, FDX1, CFB, TRAPPC14, CCS, SRRT, ITPA, ITPR3, COX16, CBX3, APOM, LYRM4, OAT, ABCD3, SLC10A1, LDHD, USE1, SND1, NPC2, MFN1, PDIA4, RAB7A, ARCN1, AAMDC, HSD17B10, CNDP2, FAF2, GSTM3, BSDC1, OSTC, ALDOA, PTTG1, VDAC2, RFC2, CLCC1, MT-CYB, DAD1, TRABD, UQCRC2, ADRM1, ECH1, SIPA1, PEA15, EIF3E, RPRD2, GSTO1, CWF19L1, TPP1, RAB1B, C12orf57, GNMT, SRP68, XPO1, KYAT3, UBXN1, CRIP1, CADM1, MYH9, DDX10, RAC1, P3H4, AACS, HSDL2, FAS, PGM2, GPRIN3, HNRNPL, UFL1, ILK, IGFBP2, GPX3, SCRIB, TRIM28, JTB, CD82, VPS51, HNMT, KHK, HOGA1, ARL8B, CDSN, HAO1, ARL5A, LSM4, ACOT1, EIF3H, ACBD3, CPT2, RMDN3, ADHFE1, PFDN1, ARF5, MYO1D, TACO1, ACTN4, CD300LG, SARNP, IGFBP4, TIMM44, KRT7, TENM4, SZRD1, SNRPD1, CD9, CAPZB, EPAS1, USB1, PAIP1, ACSM1, RACK1, PURA, DTD1, RAB6A, DHX57, ARSG, SPECC1L, TOMM34, KRT86, APOB, NAGS, MIEN1, BEX3, DNPEP, ATOX1, PKN1, CLIC1, MYL6, VAT1, DDX17, COX6C, ACSS3, ADH7, G3BP1, NCOA3, IGBP1, ACADL, MCCC1, ORM1, LGSN, IMPA2, PLIN2, AQP8, HNRNPC, FYCO1, MTMR1, RAB43, APOA5, PIR, MTUS1, RRAGD, NWD2, MACF1, GLOD4, FSIP2, APOA1, SLMAP, ADH1A, DMBT1, EEA1, NAPSA, SPP2, SNRPD3, KRTAP1-1, AASS, SAR1A, DYRK4, DCN, PSMD1, USP9X, ADA, CSTF2, ISY1, CDC5L, CUTA, PSMG2, ABCF1, ARF4, HSF1, GSDMD, S100G, UGDH, ERP44, ALCAM, RAB8B, RAB17, TFAM, DDX6, SRP54, WIPF2, WWC2, DDI2, SCFD1, TTC32, STAU1, RBPMS, ZNRD2, IDUA, CSRP1, GON7, MTHFS, REEP5, NUP93, TRNT1, RGS10, COQ6, GAMT, VAPA, ANXA5, UQCR10, COX7C, DENR, WFDC3, TPK1, ADIPOR2, PLD4, LYRM2, SVIP, CERT1, PPP6R3, SAR1B, RAD21, TJP2, COQ4, COQ3, LDLR, ZNRF2, ACBD6, MTCH1, SNX18, APOH, RAB15, HMGN5, RAB12, GGCT, CCDC9, REEP6, AGPS, CYGB, SYNJ1, CD34, VPS29, NENF, SLC33A1, PRDX6, NPM1, MIF, CNGA2, BCAP31, ITIH2, PAWR, TPM4, TPP2, TMOD3, BRD7, LATS2, HDGF, HARS1, SPAG1, VPS16, EEF1B2, PHPT1, STBD1, TPD52L2, PANK4, STOM, OBSL1, TEKT5, PRG4, HDDC3, RPL14, SECISBP2, SLC25A6, GUF1, LONP2, ACOX1, RAB35, SFXN3, ISG15, SDHA, PEX26, MSRB1, ACOX2, GSTP1, PPM1A, HMGA1, PIMREG, C4BPA, QDPR, SUMO1, LMNB1, NASP, AP2B1, ACOX3, RDH16, VPS25, PPIL1, ATXN2, A1BG, SYK, PARK7, NAA15, PKP1, GLRX3, UBR3, CLIC4, PSMD4, RALB, LUM, THOP1, IGF1, MCEE, MYLK, SKP1, FSTL1, NME2, SNW1, ITIH4, NPY, RAMAC, ENPP3, RAB30, ATP6AP2, FLOT1, PSMD9, GFM1, ACTN1, TMED3, TPRKB, DPYD, CTSA, RORC, SOX13, PSMD7, PNKD, DHX9, CALR, BNIP1, NUP85, SOAT2, FMO5, GSTA4, PLS3, ARL8A, PLAC8, BCAM, CPT1C, GCHFR, BOLA1, MOB4, BST2, PDIA5, BBLN, EEF1D, APOA2, THY1, SRSF2, MSRB2, AOC3, DDX1, SCPEP1, PHYH, KYNU, LRP1, HDHD2, INMT, PISD, LAMP2, GSTT1, TRMT1, TNNC2, LGMN, CENPV, NUP35, TGM1, UCHL3, RTN4, TPM1, APOF, GSTA2, LAMA5, PPIA, PGAM2, GCDH, CPNE9, TMTC1, DPH6, RAB4A, NUMA1, ANK3, AS3MT, PLK1, HUWE1, FKBP4, LARP1, PSMD5, OTC, CPT1A, RRBP1, GPX1, PYGL, DAAM1, NQO1, MVP, STT3A, MAP4, FSCN1, LMAN2, NIN, ELOB, APEH, MGMT, FBLN5, DERA, TCEA1, CLPP, SUOX, MTREX, RIDA, ATP5MG, SRSF3, LSG1, AP2M1, DHDH, IRAK2, VDAC1, GGACT, COMT, STMN1, AIF1, GMPPB, COQ8A, PCNP, KRT82, DECR2, DIP2A, HSPB8, RHOA, ETHE1, NIT2, MASP2, FXYD1, SUN2, P4HB, GSX1, TTPA, MED8, MOGS, OBP2A, WASHC1, WFS1, INSRR, ATP5PF, GPD2, HNRNPD, AHCY, NIPBL, LRBA, IST1, PYGM, DDB1, MYD88, ST7, ATAD1, ALDOB, UPF1, SF3B4, LDHA, SMG7, COPG1, TAPT1, PEF1, TIMD4, MYCBP, APOC3, RAB10, NSF, FABP5, CD99, RBBP9, SNX2, ANXA1, RTRAF, CASP6, EHD1, GRHPR, COX5A, MCCC2, CLINT1, SACM1L, SDSL, TFF1, CNOT3, PIGR, ABCA7, CALU, UBXN7, AHSP, ACSM5, LAGE3, COPA, UBL7, SQOR, TFEB, HSBP1, VASN, PPP6R1, STIP1, RAB4B, DOK2, UQCRC1, FXN, GPM6A, PPIB, PURB, HNRNPU, PRDX1, OSGEP, GPD1L, SERF2, TCF25, TAOK3, GCN1, MPC1, BAG1, SGTA, CD48, CMC1, PTMS, ENPP1, TMED2, TRIR, THTPA, SHH, SUMO3, EVA1A, ALDH5A1, BCL7C, MYL9, MOV10, ASAH2, MYO15A, CIAO1, PPP5C, ANXA7, LRP2, ACOT4, TAF10, H2AZ1, MUL1, SZT2, PFDN6, PABPC1, EIF3A, SPCS2, ARPC5, ASGR2, GOPC, NPTN, RFK, VMAC, PCCA, IKZF4, PNPT1, RAB5B, BFSP1, SCRN2, HPD, ACSS2, OPLAH, ACSL1, DCTN6, PCBP2, TMED5, POLR2D, GPHN, NUDC, PDCD6, APOD, SDHB, PNPO, NEK8, ACAD9, CBX5, RALA, APLP2, PLCH1, NUDT4, KGD4, TPPP3, MED10, PDIA6, HMGN2, ANXA11, DNM2, CHMP5, CSN2, EEF2, TDRD7, PELI3, HAMP, WDR1, CHCHD4, CNPY2, AMBP, GANAB, UPB1, SYPL1, DSC2, DPP4, GALM, SPG7, ZC3H4, BAG4, QTMAN, FKBP3, HPRT1, XYLB, AHSG, HIP1R, PGS1, FKBP2, KLHL9, LSAMP, KLC4, STAG1, VWF, PEX14, EGFR, CAV1, AP3S1, NMT2, HAX1, COX5B, SRA1, COA4, ELMO3, COX20, DHRS4, ARL2, ACAD8, COPS5, DAB2, SERPINF2, PAK2, AMACR, PRPF19, FBXO24, STT3B, MTPN, AHSA1, DPEP1, CCDC51, SLIRP, PEX1, NUCB1, HINT1, UQCRB, BTAF1, PPP1CB, ACAT1, CPNE3, IPO5, EEF1G, SEPHS2, MAT2B, USO1, SFR1, MAFG, CSDE1, DDX46, DGAT1, CMC2, DTD2, PON3, COPZ1, SORBS3, MBL2, RUFY3, PDIA3, ERP29, WDR64, RPA1, MTSS1, LBH, ETFA, EPN1, EHD3, NCKAP1, COPS6, PPDPF, COPE, RTN3, HMGCL, ATG7, EPB41, AMPD2, LSM3, COG7, EIF1, P2RX4, FGGY, OLA1, LACTB, GRN, ARF6, ANXA6, SAT2, HACL1, SWI5, MESD, CHP1, GHR, DNLZ, PAM16, HAGH, RAB2A, SMPDL3A, AQP9, EIF2A, CD81, TKT, C2CD2, SNTG1, GPAM, HGS, TBCC, PALS2, NUCB2, ARSB, FRRS1, ATP5ME, YIPF3, ACSL5, CYB5B, PSME3IP1, BAG6, RCN1, VTI1B, TXNRD1, IDH3A, PABPN1, ANXA2, NAAA, FMO3, COA3, EI24, NID2, DDAH1, NUDT5, SFPQ, BANF1, VNN1, ADH5, GRB2, SSNA1, PON1, CLYBL, ACSF3, FCN1, FDX2, CYCS, MRS2, NSUN2, CSRP2, ARL3, ANXA3, URAD, ABCB7, IRF3, RAP2C, PYURF, USH1C, FBLN1, PDCL3, BBC3, SHPK, CREM, MTCH2, PEX5, XTBD1, RBM8A, NUCKS1, EXTL3, CRIP2, DPYS, PPP2R1A, VAPB, SAMM50, NUDT3, CALM1, BAG3, HBP1, CYB5A, CLIP2, DHFR, RNF13, SNRPD2, ISOC1, NEURL1, HSPB1, ATM, BAAT, VAMP3, RCN2, ACLY, ARPC4, CYS1, CKAP4, GYS2, ARPC2, SBDS, EIF3B, AP3D1, GSTK1, COPB2, RAB18, RDH13, ANAPC16, KIF5B, ISCA2, BOLA2, DCPH1, OPA1, STIM1, RAB1A, NFIA, XPO7, GNB1, UFC1, PSMD6, CISD1, PXMP2, LDAH, CLU, IRGQ, KPNB1, CHKA, RAB24, FYB1, PTS, MTX1, PGGHG, FADS6, AFMID, EIF3L, EPPK1, EEF1A1, ARMC1, AP1B1, ILRUN, HHEX, GSTT2, SPART, RRAGC, GPSM3, PREP, LMNB2, SCG2, RTCB, IFI30, CDC42BPB, HDDC2, SNX12, ASGR1, RAB32, ATP5PD, ABCE1, MXRA7, TNNT2, TTC38, COTL1, H1-0, SMC1B, PEPD, GGH, DCXR, KRT8, NUP58, SAP18, RHEB, SYAP1, PSMF1, LETM1, FADS1, SULT1A1, TOM1, CCT6A, RAP2A, AGFG2, MAVS, CDC37, ECI2, SGPL1, LARP4, ZYX, CETN3, HEXB, RAB21, RAN, NAGPA, PYM1, MTRFR, FETUB, PPT1, PRPS1, PRDX4, MYO9B, FABP4, WASL, ATG3, ALDOC, ENSA, SBF1, SYCP2, SC5D, IMPA1, MIA2, HGD, NR3C1, UAP1, PSME1, APOE, ACACB, CHERP, NEDD8, HM13, NKTR, LIMA1, INSR, CD44, KMO, HINT3, DNM1L, WDR5, PTMA, ROCK1, PRAP1, MAP2, NSDHL, TLN1, VBP1, MYG1, BTD, GALE, FADS2, SARDH, CBR4, NDST1, MEPCE, ACSF2, EIF3I, RBM39, NFS1, LPP, RDH11, SCRN3, ACACA, TAF5, PSMD3, PRAM1, HINT2, CNBP, SMPD1, FAHD1, SMOC1, APOA4, SON, DDOST, TEX35, AQP1, ELOC, OXLD1, MT-CO2, UBXN6, CUX1, CSN3, VPS35, MBNL1, KNG1, VCL, FDPS, ACY1, PPP1R3A, TMCO1, SCIN, KHSRP, ACAA1, ACBD5, VAMP8, SLC2A4RG, PTGR2, SNX5, DPH2, BTBD1, ARL1, PTER, SLU7, UBE4A, YAP1, DHX36, HNRNPK, DPY30, ECI1, RAB8A, VPS4B, COQ9, CWC15, EMC8, WASF2, IDI1, UCHL5, NUBP1, YIPF5, NCKAP1L, YKT6, PCCB, RAB14, BASP1, CAB39, SCN2A, CCAR1, UBB, IGFBP3, STAM, DSC1, PRELP, TPM3, RAB5A, RAB31, UBE2M, XDH, BDH1, AADAT, COA7, PDXK, PSME2, G6PC1, TTC36, GSTM4, GCKR, LZTS3, RHOD, TMED4, LZIC, TES, MTFP1, DHRS1, COA6, ABCB4, RBBP4, PFDN5, ERVMER34-1, CYP21A2, MTAP, NRBP1, PRDX5, ARF1, CMC4, CLPX, SLC25A10, PGK1, WDR89, PTBP3, KHDC4, PHB2, CD46, ZPR1, CAP1, MED29, RBKS, SIAE, CSE1L, HADHA, TET2, RAB19, PSMD2, CNPY3, LMNA, RAC2, CHDH, GNS, SF3B5, TECR, HACD3, ACSM3, NRDC, ABCC3, GLYAT, AIMP2, S100A6, HDHD5, GID8, CETN2, SLC44A5, CLMN, LSM6, RAB9A, AP1G1, HPSE, MIX23, FCSK, FMO1, WBP2, SFXN1, HADHB, FABP2, MED11, TIGAR, NAMPT, TASOR, DMXL1, ANK2, ETFB, DPM3, SNX30, PEX19, RPN2, CIAO2B, MOCOS, SRR, MED9, EIF3F, MKRN1, ACY3, CNN3, INIP, MLEC, SUMO2, WDR55, A1CF, WAPL, IDE, ALDH2, MPI, PSIP1, MED21, MIB1, SAFB, RAMP2, DDX59, PEX7, SPTA1, SELENOP, RPE, MAP7, GSTZ1, MRI1, F11R, PEX13, BIN2, PLEC, C6orf58, PSME4, GALNS, APOC1, THRB, CISD3, LSP1, KTN1, CBR1, POF1B, RAP1B, NQO2, PBDC1, TOMM20, OPTN, OXA1L, UFM1, SLC25A15, NGRN, VDAC3, TIMM13, PYGB, PTPRJ, U2SURP, CSAD, TPD52, FUS, SBSN, TFF2, HDHD3, TXNL1, LSR, FTCD, NSUN7, FMR1, UBE2N, ACADM, PPP1R2, SLC25A28, TRAP1, ACMSD, DPP7, CDV3, PGAM5, SNRPA, LHPP, ASAH1, CBS, ISYNA1, TWF1, UFD1, OSBP, NCALD, GAA, ABCD2, MOB3C, GSTA3, WFDC2, MTPAP, TBCA, MAGI3, VSX2, SPTBN1, TPR, SULT1B1, CCN6, WDR11, RHOC, AIFM1, CAMP, TNPO2, RHOG, BLVRB, HOOK3, LSM8, MT-ATP8, FKBP7, TNPO1, PLD3, HEBP1, RAB5C, UMPS, RENBP, NAGA, NDRG2, SLC25A19, UQCRQ, GPX4, COPS4, LMAN1, BTF3, ANAPC13, DDAH2, IKBKB, ADPRM, PZP, ACYP2, GALC, GALT, STRAP, LASP1, MAL2, GPS2, TIMM8B, VAMP4, SRSF1, COX19, TWSG1, EPS15, TMED9, PALMD, RPGRIP1L, GFAP, SF3B1, IGFBP5, PTPA, FGF1, FARP2, RPIA, SF3A1, SYNC, PIN1, PRRC1, CRP, MYH14, GLDC, FIS1, PLS1, FOLR2, TFPI, BHMT, NTM, COPS7A, ACTB, RAB3A, TXLNA, RGS11, PALM2AKAP2, SEC63, HRG, SCP2, ARPC3, HBE1, SHFL, DHRS7, NIT1, SDC1, GSTM1, MEA1, CDC26, GALK1, ROS1, MCFD2, ATP6V1F, RAI14, GMPR2, DBNL, GLRX5, ECM1, DHCR7, OGFR, VWA8, CLN5, CREG1, HYOU1, PHB1, PCBP1, MBOAT7, PROS1, AP2A2, UBA1, CTH, NMT1, TLN2, MANBA, EBP, SSBP1, COASY, LAMP1, RBX1, TMA7, ZMPSTE24, SNX3, ANXA4, RGN, NONO, PMPCB, AP3S2, RAP2B, POMP, ACOT8, TPT1, FUBP1, BPNT1, DPP3, HEXA, ISCU, HMOX2, G3BP2, PGM1, VSIR, JCHAIN, ERH, PGP, APOC2, PPCS, SCLY, DAG1, SPCS3, PECR, PAIP2, DDX5, SELENOO, GSDMA, PGAM1, HSPA9, MECR
